Gene lists read by software from the paper's tables and supplementary files (Rummagene). Names were converted to human gene symbols, whatever the organism studied; row order is not kept.

Genes (325): ACSL1, ADAR, ADGRE5, AGFG1, AHNAK, AKAP13, ANKRD28, ANPEP, ANXA1, ANXA2, AOAH, APBB1IP, APLP2, APOBEC3A, AREG, ARL4A, ARL4C, ARPC5, ATF3, ATG2A, B2M, BASP1, BCLAF1, BHLHE40, BIN2, BLOC1S1, BOD1L1, BPTF, BRI3, BST2, BTG1, C1QA, C1QB, C1QC, C1orf162, C3AR1, C5AR1, CALHM6, CALM1, CAP1, CAPG, CASP1, CAST, CCDC88A, CCL2, CCNL1, CCR1, CD14, CD36, CD55, CD63, CD81, CD93, CDC40, CDKN1C, CDV3, CEBPD, CHD1, CITED2, CLEC12A, CLU, CNIH4, CPVL, CSRNP1, CST3, CTNNB1, CTSA, CTSS, CXCR4, DDX60L, DENND3, DIAPH1, DNAJA1, DNTTIP2, DOCK2, DOCK8, DYNC1H1, EFHD2, EGR2, EIF2AK2, EIF3A, EIF4A1, EIF5, EMILIN2, EPSTI1, EREG, EZR, FAM107B, FCAR, FCGR1A, FCGR3A, FCN1, FERMT3, FGL2, FLNA, FOS, FOSB, FOXO3, FUS, GABARAPL1, GADD45B, GBP1, GIMAP4, GLUL, GNAI2, GNAS, GPCPD1, GPR183, GRK2, GRN, H1-10, H1-2, H3-3B, HBEGF, HEBP2, HERC5, HERPUD1, HLA-A, HLA-C, HLA-DPA1, HLA-DPB1, HLA-DQA1, HLA-DQB1, HLA-DRA, HLX, HNRNPU, HSP90AA1, HSPA5, IFI16, IFI27, IFI44, IFI44L, IFI6, IFIH1, IFIT1, IFIT3, IFITM1, IFITM2, IFITM3, IGSF6, IL17RA, IQGAP2, IRF2BP2, IRF7, IRS2, ISG15, ITGAX, ITPRIP, JAK1, JMJD1C, JUND, KLF2, KLF4, KLF6, KLHDC7B, LAIR1, LAP3, LAPTM5, LCP1, LDLR, LGALS3, LGALS3BP, LIMS1, LMO2, LRRFIP1, LTA4H, LY6E, MACF1, MAFB, MAFF, MAP1LC3B, MAP3K8, MCL1, MEGF9, METRNL, MGAT1, MNDA, MPP1, MRPS18C, MS4A4A, MS4A6A, MSN, MT-ATP8, MT-ND3, MT-ND4L, MT-ND5, MT2A, MX1, MX2, MYADM, MYD88, MYO1F, MYO1G, NCF2, NCOR1, NDUFC1, NFIL3, NIBAN1, NIPBL, NMI, NPC2, NR4A1, NR4A2, NR4A3, OAS1, OAS2, OTOF, OTUD1, PAK2, PARP14, PARP9, PER1, PHACTR1, PIM1, PIM3, PLAC8, PLAUR, PLBD1, PLEKHO1, PLIN2, PLK3, PLSCR1, PNP, PNPLA8, POU2F2, PSMB9, PTAFR, PTGER4, PTPRC, PTPRE, PTTG1IP, PYGL, RAB11FIP1, RAB8A, RASGEF1B, RBM39, RBMS1, REL, RGCC, RHOB, RIGI, RIOK3, RIPK2, RIPOR2, RNF130, RNF213, RNH1, ROCK1, RPS26, RRAS, RSAD2, RTCB, S100A10, S100A11, S100A8, SAMD9, SAMD9L, SAMSN1, SERPINB1, SERTAD2, SETX, SGK1, SIGLEC1, SLC11A1, SLC2A3, SLC3A2, SLCO3A1, SLFN5, SMCHD1, SNX10, SOCS3, SP100, SP110, SPAG9, SPATA13, SPTLC2, SRRM2, SRSF7, STAT1, STK17B, SULT1A1, SYAP1, TACC1, TAF10, TAGAP, TAMALIN, TCIRG1, TFRC, TGFB1, THBD, TIMP1, TIMP2, TIPARP, TLN1, TLR2, TMEM170B, TNFSF10, TNFSF13B, TOB1, TPM3, TPM4, TRIB1, TSC22D3, TUBA1A, TUBA1B, TYMP, UBC, UBE2D1, UBE2J1, USP15, VAMP5, VASP, VCAN, VEGFA, VIM, XAF1, XRCC5, YPEL5, YWHAB, ZBTB43, ZBTB7A, ZFAND5, ZFP36L2, ZNF207, ZNF331
Column: ADVS-13-e10816-s002.xlsx-Table_6-Supplementary_table_6_Upregulated_genes_in_MM_BM_monocytes_compared_to_HD_BM_monocytes_in_each_differentiation_path

Genes (177): ACTR2, AGFG1, AGTPBP1, AKAP13, ANKRD28, ANXA1, B2M, BACH1, BCLAF1, BLOC1S1, C1QA, C1QB, C1QC, C1orf162, CALHM6, CAST, CCNL1, CCR1, CD63, CD74, CDKN1C, CDV3, CENPC, CHD1, CLEC10A, CLU, COX6B1, COX6C, CPVL, CRIP1, CSTA, CTSS, CX3CR1, CYBA, CYP1B1, DPYD, DUSP6, DYNLL1, DYNLT1, EGR1, EGR2, EIF2AK2, EIF5, EMP3, EPSTI1, FCGR1A, FCGR3A, FCN1, FKBP5, FOSB, GABARAP, GBP1, GBP5, GIMAP4, GIMAP7, GNLY, GRN, H2AC20, H4C3, HBA2, HBB, HES4, HIF1A, HLA-DMA, HLA-DPB1, HLA-DQA1, HLA-DQB1, HLA-DRA, HLA-DRB5, HNRNPU, ID2, IER2, IFI16, IFI27, IFI44, IFI44L, IFI6, IFITM1, IFITM2, IFITM3, IL17RA, IRF1, ISG15, JMJD1C, KLF10, KLF2, KLF6, LAP3, LCP1, LGALS2, LGALS3BP, LRRC25, LST1, LYZ, MAFB, MNDA, MRPS18C, MS4A6A, MT-ND4L, MT2A, MX1, MX2, NABP1, NAIP, NAMPT, NCF1, NDUFA13, NDUFA3, NDUFC2, NFE2, NOP10, NPC2, NQO2, OTOF, OTUD1, P2RY13, PARP14, PIM1, PLAAT4, PLAC8, PLBD1, PNPLA8, PPDPF, PRRC2C, PSMA2, PSMA4, PSMB9, PSME2, PTPRC, PYCARD, RAB11FIP1, RB1CC1, RGS18, RIOK3, RNF213, ROCK1, RPL13A, RPL17, RPL21, RPL27A, RPL31, RPL7, RPS10, RPS17, RPS19, RPS20, RPS26, RPS27L, RSRC2, S100A11, S100A8, S100A9, SERF2, SLFN5, SMCHD1, SMCO4, SPAG9, STAT1, SULT1A1, TMSB4X, TNFSF10, TPM3, TPM4, TRIB1, TXN, TXNIP, UBE2J1, UQCR10, USP16, USP3, UTRN, VAMP5, VAMP8, VCAN, VPS13C, XAF1, ZNF106
Column: ADVS-13-e10816-s002.xlsx-Table_7-Supplementary_table_7_Upregulated_genes_in_MM_PB_monocytes_compared_to_HD_PB_monocytes_in_each_differentiation_path

Genes (378): ABHD17A, ACAP2, ACSL1, ACTN1, ACTN4, ADA2, ADAR, AGFG1, AGTPBP1, AHNAK, AHR, AHSP, AKAP13, ALDH1A1, ALDH2, ALOX5AP, ALYREF, ANKRD11, ANKRD12, ANXA1, ANXA5, AOAH, APLP2, APOBEC3A, AQP9, ARL4C, ARRDC3, ATP13A3, ATP2B1, AZIN1, BACH1, BASP1, BCL2A1, BCL6, BCLAF1, BHLHE40, BIN2, BLVRB, BNIP2, BOD1L1, BRI3, BTG2, C3AR1, C5AR1, CA1, CALM1, CAPG, CAST, CCDC88A, CCDC88B, CCL20, CCL3, CCL3L1, CCL4, CCL4L2, CCR1, CD14, CD163, CD300E, CD36, CD44, CD55, CD63, CD81, CD83, CD93, CDKN1C, CDKN2D, CDV3, CEBPD, CERT1, CFLAR, CKAP4, CLEC4E, CLTC, COPA, COXFA4L3, CPVL, CSF3R, CTDNEP1, CTSH, CXCL2, CXCL3, CXCL8, CYTH1, DBI, DDX17, DDX3X, DEFA3, DIAPH1, DICER1, DMXL2, DNAAF1, DNAJA1, DOCK2, DOCK8, DUSP2, DYNC1H1, EFHD2, EHBP1L1, EHD1, EIF2AK2, EIF5, EMB, EMILIN2, EPSTI1, EREG, ETS2, FAM107B, FAM120A, FERMT3, FGL2, FKBP5, FLNA, FOLR3, FOSL2, FOXN3, FPR1, FPR2, FYN, G0S2, GAS7, GASK1B, GBP1, GBP2, GBP5, GLUL, GNAI2, GNAS, GNB1, GNG5, GOLGB1, GPCPD1, GRB2, GRK2, H1-10, H4C3, HBA1, HBA2, HBB, HBD, HDGF, HEBP2, HIF1A, HLA-DQB1, HLA-F, HMGB2, HNRNPD, HNRNPU, HSP90B1, HSPA1A, ICAM1, IER2, IFI16, IFI44, IFI44L, IFIT1, IFIT3, IFITM1, IFNGR2, IGF2R, IGSF6, IL10RA, IL17RA, IL1B, IL1RN, IL6, IL6R, IQGAP1, IQGAP2, IRAK3, IRF2BP2, IRS2, ISG15, ITGAM, ITPRIP, IVNS1ABP, JAK1, JCHAIN, JDP2, JMJD1C, JUND, KCTD12, KDM6B, KIAA0930, KLF10, LAIR1, LAP3, LCP1, LDLR, LENG8, LGALS3, LIMS1, LMO2, LPGAT1, LRRFIP1, LRRK2, MACF1, MAFB, MAP2K2, MAP2K3, MAP3K2, MAP3K8, MAP4K4, MARCKS, MBD2, MBNL1, MCL1, MEGF9, METRNL, MRPS18C, MSN, MT-ATP8, MT-ND3, MT-ND4L, MT-ND5, MTF1, MX1, MXD1, MXD4, MYADM, MYCBP2, MYH9, MYO1G, MZB1, NABP1, NAIP, NAMPT, NCF1, NCF2, NDUFA12, NDUFC2, NFIL3, NFKB1, NFKB2, NFKBID, NFKBIZ, NIN, NINJ1, NIPBL, NLRP3, OAS1, OAS2, OGFRL1, OSBPL8, OTUD1, PADI4, PAK2, PARP14, PARP9, PDE4B, PELI1, PER1, PFKFB3, PIM1, PIM3, PJA2, PKN1, PLAUR, PLBD1, PLEK, PLEKHF2, PLK3, PLSCR1, PLXDC2, PPIF, PPP1R15A, PRKCD, PRRC2C, PTAFR, PTBP3, PTEN, PTGER4, PTGS2, PTPRC, PTPRJ, PTTG1IP, PYGL, QKI, RAB11FIP1, RAB27A, RAB32, RASGEF1B, RBIS, RBM47, RBMS1, REL, RETN, RFLNB, RHOQ, RHOU, RILPL2, RIOK3, RIPK2, RNF130, RNF144B, RNF19B, RNF213, ROCK1, RRAS, S100A12, S100A8, SAMHD1, SAMSN1, SAP30, SERPINB1, SERPINB9, SETX, SF1, SF3B1, SGK1, SH3BP5, SIRPA, SLC11A1, SLC15A3, SLC25A37, SLC2A3, SLC2A6, SLC43A2, SLCO3A1, SMAP2, SMCHD1, SNX2, SOCS3, SOD2, SPAG9, SPTLC2, SQOR, SQSTM1, SRRM2, SRSF7, SRSF9, STAT3, STEAP4, SYK, TAF10, TAGAP, TALDO1, TAMALIN, TCIRG1, TET2, TGFB1, TIMP2, TLE5, TLN1, TLR2, TLR4, TMEM170B, TMEM176A, TMEM176B, TNF, TNFAIP2, TNFAIP3, TNFAIP8, TNFRSF1B, TPM3, TPM4, TPR, TRIM8, TXN, UBE2M, UBE2R2, UBR4, USF2, USP15, USP3, VASP, VCAN, VIM, VMP1, VPS13C, XAF1, XRCC5, ZBTB7A, ZC3H12A, ZEB2, ZNF106, ZNF207
Column: ADVS-13-e10816-s002.xlsx-Table_9-Supplementary_table_9_Upregulated_genes_in_HD_BM_MM_BM_Pre_and_MM_BM_Post_monocytes_compared_with_each_other

Genes (71): ABI3, APOBEC3A, C3AR1, CALM2, CD52, CD79B, CDKN1C, CIRBP, CKB, CRIP1, EEF1G, EPSTI1, FCGR3A, FOS, GABARAP, HES1, HES4, HLA-DQA2, HLA-DRB5, HMOX1, IFI44L, IFI6, IFITM1, IFITM3, ISG15, JCHAIN, JUN, LRRC25, LSP1, LST1, LY6E, LYPD2, MX1, MZB1, NAP1L1, NPC2, OAS1, PET100, POLD4, POLR2L, PSAP, RAB24, RBMX, RGS2, RHOB, RHOC, RPL13A, RPL17, RPL23, RPL27, RPL27A, RPL31, RPL35, RPL36A, RPL38, RPL7, RPLP2, RPS11, RPS17, RPS19, RPS20, RPS29, RPS6, RRAS, STXBP2, TMEM176B, TOMM7, TPPP3, TXNIP, TYROBP, VMO1
Column: ADVS-13-e10816-s002.xlsx-Table_10-Supplementary_table_10_Downregulated_genes_in_HD_BM_MM_BM_Pre_and_MM_BM_Post_monocytes_compared_with_each_other

Genes (98): ADAR, B2M, BATF2, BST2, C1S, CASP1, CASP8, CCRL2, CD47, CD74, CMPK2, CMTR1, CNP, CSF1, CXCL10, CXCL11, DDX60, DHX58, EIF2AK2, ELF1, EPSTI1, GBP2, GBP4, GMPR, HELZ2, HERC6, HLA-C, IFI27, IFI30, IFI35, IFI44, IFI44L, IFIH1, IFIT2, IFIT3, IFITM1, IFITM2, IFITM3, IFNA1, IL15, IL4R, IL7, IRF1, IRF2, IRF7, IRF9, ISG15, ISG20, LAMP3, LAP3, LGALS3BP, LPAR6, LY6E, MOV10, MVB12A, MX1, NCOA7, NMI, NUB1, OAS1, OASL, OGFR, PARP12, PARP14, PARP9, PLSCR1, PNPT1, PROCR, PSMA3, PSMB8, PSMB9, PSME1, PSME2, RIPK2, RNF31, RSAD2, RTP4, SAMD9, SAMD9L, SELL, SLC25A28, SP110, STAT2, TAP1, TDRD7, TENT5A, TMEM140, TRAFD1, TRIM14, TRIM21, TRIM25, TRIM26, TRIM5, TXNIP, UBA7, UBE2L6, USP18, WARS1
Column: ADVS-13-e10816-s002.xlsx-Table_11-Supplementary_table_11_List_of_gene_sets_related_to_specific_monocyte_features

Genes (137): AARS1, CKAP5, CNBP, CPEB1, CPEB2, CPEB3, CPEB4, CSDE1, DENR, DHX29, DHX36, DHX9, DPH1, DPH2, DPH3, DPH5, DPH6, DPH7, DRG1, DRG2, EEF2, EIF2B3, EIF2D, EIF2S2, EIF3A, EIF3D, EIF3I, EIF3M, EIF4A1, EIF4A2, EIF4B, EIF4EBP1, EIF4H, EIF5, ETF1, FAU, FMR1, FTSJ1, HNRNPD, HNRNPU, IGF2BP1, LIN28A, MCTS1, MCTS2, METTL3, MIF4GD, NCBP1, NCBP2, NCK1, PAIP1, PKM, RBM24, RBM4, RPL10A, RPL11, RPL12, RPL13, RPL13A, RPL14, RPL15, RPL17, RPL18, RPL18A, RPL19, RPL21, RPL22, RPL22L1, RPL23, RPL23A, RPL24, RPL26, RPL27, RPL27A, RPL28, RPL29, RPL3, RPL30, RPL31, RPL32, RPL34, RPL35A, RPL36, RPL36A, RPL36AL, RPL37A, RPL38, RPL39, RPL4, RPL41, RPL5, RPL6, RPL7, RPL7A, RPL8, RPL9, RPLP0, RPLP1, RPLP2, RPS10, RPS11, RPS12, RPS13, RPS14, RPS15, RPS15A, RPS16, RPS17, RPS18, RPS19, RPS2, RPS20, RPS21, RPS23, RPS24, RPS25, RPS26, RPS27A, RPS28, RPS29, RPS3, RPS4X, RPS5, RPS6, RPS7, RPS8, RPS9, RPSA, RWDD1, SH3BGRL, SLBP, SYNCRIP, UBA52, UNK, YBX1, YTHDF2, ZC3H15, ZCCHC13
Column: ADVS-13-e10816-s002.xlsx-Table_11-Unnamed_1

Genes (43): ATAD2, BLM, BRIP1, CASP8AP2, CCNE2, CDC45, CDC6, CDCA7, CENPU, CHAF1B, CLSPN, DSCC1, DTL, E2F8, EXO1, FEN1, GINS2, GMNN, HELLS, MCM2, MCM4, MCM5, MCM6, MSH2, NASP, PCNA, POLA1, POLD3, PRIM1, RAD51, RAD51AP1, RFC2, RPA2, RRM1, RRM2, SLBP, TIPIN, TYMS, UBR7, UHRF1, UNG, USP1, WDR76
Column: ADVS-13-e10816-s002.xlsx-Table_11-Unnamed_2

Genes (54): ANLN, ANP32E, AURKA, AURKB, BIRC5, BUB1, CBX5, CCNB2, CDC20, CDC25C, CDCA2, CDCA3, CDCA8, CDK1, CENPA, CENPE, CENPF, CKAP2, CKAP2L, CKAP5, CKS1B, CKS2, CTCF, DLGAP5, ECT2, G2E3, GAS2L3, GTSE1, HJURP, HMGB2, HMMR, JPT1, KIF11, KIF20B, KIF23, KIF2C, LBR, MKI67, NCAPD2, NDC80, NEK2, NUF2, NUSAP1, PIMREG, PSRC1, RANGAP1, SMC4, TACC3, TMPO, TOP2A, TPX2, TTK, TUBB4B, UBE2C
Column: ADVS-13-e10816-s002.xlsx-Table_11-Unnamed_3

Genes (200): ABCA1, ABI1, ACVR1B, ACVR2A, ADGRE1, ADM, ADORA2B, ADRM1, AHR, APLNR, AQP9, ATP2A2, ATP2B1, ATP2C1, AXL, BDKRB1, BEST1, BST2, BTG2, C3AR1, C5AR1, CALCRL, CCL17, CCL2, CCL20, CCL22, CCL24, CCL5, CCL7, CCR7, CCRL2, CD14, CD40, CD48, CD55, CD69, CD70, CD82, CDKN1A, CHST2, CLEC5A, CMKLR1, CSF1, CSF3, CSF3R, CX3CL1, CXCL10, CXCL11, CXCL6, CXCL8, CXCL9, CXCR6, CYBB, DCBLD2, EBI3, EDN1, EIF2AK2, EMP3, EREG, F3, FFAR2, FPR1, FZD5, GABBR1, GCH1, GNA15, GNAI3, GP1BA, GPC3, GPR132, GPR183, HAS2, HBEGF, HIF1A, HPN, HRH1, ICAM1, ICAM4, ICOSLG, IFITM1, IFNAR1, IFNGR2, IL10, IL10RA, IL12B, IL15, IL15RA, IL18, IL18R1, IL18RAP, IL1A, IL1B, IL1R1, IL2RB, IL4R, IL6, IL7R, INHBA, IRAK2, IRF1, IRF7, ITGA5, ITGB3, ITGB8, KCNA3, KCNJ2, KCNMB2, KIF1B, KLF6, LAMP3, LCK, LCP2, LDLR, LIF, LPAR1, LTA, LY6E, LYN, MARCO, MEFV, MEP1A, MET, MMP14, MSR1, MXD1, MYC, NAMPT, NDP, NFKB1, NFKBIA, NLRP3, NMI, NMUR1, NOD2, NPFFR2, OLR1, OPRK1, OSM, OSMR, P2RX4, P2RX7, P2RY2, PCDH7, PDE4B, PDPN, PIK3R5, PLAUR, PROK2, PSEN1, PTAFR, PTGER2, PTGER4, PTGIR, PTPRE, PVR, RAF1, RASGRP1, RELA, RGS1, RGS16, RHOG, RIPK2, RNF144B, ROS1, RTP4, SCARF1, SCN1B, SELE, SELENOS, SELL, SEMA4D, SERPINE1, SGMS2, SLAMF1, SLC11A2, SLC1A2, SLC28A2, SLC31A1, SLC31A2, SLC4A4, SLC7A1, SLC7A2, SPHK1, SRI, STAB1, TACR1, TACR3, TAPBP, TIMP1, TLR1, TLR2, TLR3, TNFAIP6, TNFRSF1B, TNFRSF9, TNFSF10, TNFSF15, TNFSF9, TPBG, VIP
Column: ADVS-13-e10816-s002.xlsx-Table_11-Unnamed_4

Genes (126): ACTR10, ACTR1A, ACTR1B, AP1B1, AP1G1, AP1M1, AP1M2, AP1S1, AP1S2, AP1S3, AP2A1, AP2A2, AP2B1, AP2M1, AP2S1, ARF1, CANX, CAPZA1, CAPZA2, CAPZA3, CAPZB, CD74, CENPE, CLTA, CLTC, CTSA, CTSB, CTSC, CTSD, CTSE, CTSF, CTSH, CTSK, CTSL, CTSO, CTSS, CTSV, DCTN1, DCTN2, DCTN3, DCTN4, DCTN5, DCTN6, DNM1, DNM2, DNM3, DYNC1H1, DYNC1I1, DYNC1I2, DYNC1LI1, DYNC1LI2, DYNLL1, DYNLL2, HLA-DMA, HLA-DMB, HLA-DOA, HLA-DOB, HLA-DPA1, HLA-DPB1, HLA-DQA1, HLA-DQA2, HLA-DQB1, HLA-DQB2, HLA-DRA, HLA-DRB1, HLA-DRB3, HLA-DRB4, HLA-DRB5, IFI30, KIF11, KIF15, KIF18A, KIF20A, KIF22, KIF23, KIF26A, KIF2A, KIF2B, KIF2C, KIF3A, KIF3B, KIF3C, KIF4A, KIF4B, KIF5A, KIF5B, KIFAP3, KLC1, KLC2, KLC3, KLC4, LAG3, LGMN, OSBPL1A, RAB7A, RACGAP1, RILP, SAR1B, SEC13, SEC23A, SEC24A, SEC24B, SEC24C, SEC24D, SEC31A, SH3GL2, SPTBN2, TUBA1A, TUBA1B, TUBA1C, TUBA3C, TUBA3D, TUBA3E, TUBA4A, TUBA4B, TUBA8, TUBAL3, TUBB1, TUBB2A, TUBB2B, TUBB3, TUBB4A, TUBB4B, TUBB6, TUBB8, TUBB8B
Column: ADVS-13-e10816-s002.xlsx-Table_11-Unnamed_5

Genes (10): ABCD1, ABCD2, AKT2, CPT1A, FABP1, IRS1, IRS2, PLIN5, PPARA, TWIST1
Column: ADVS-13-e10816-s002.xlsx-Table_11-Unnamed_6

Genes (20): ALDOA, ALDOB, ALDOC, BPGM, ENO1, ENO2, GALM, GCK, GPI, HK2, HK3, PFKL, PGAM2, PGK1, PGK2, PGM1, PGM2, PGM3, PKLR, TPI1
Column: ADVS-13-e10816-s002.xlsx-Table_11-Unnamed_7

Genes (26): ACLY, ACO1, ACO2, CS, DLAT, DLD, DLST, FH, IDH1, IDH2, IDH3A, IDH3B, IDH3G, MDH1, MDH1B, MDH2, OGDH, PC, PDHA1, PDHB, SDHA, SDHB, SDHD, SUCLA2, SUCLG1, SUCLG2
Column: ADVS-13-e10816-s002.xlsx-Table_11-Unnamed_8

Genes (11): CCL17, CCL2, CCL21, CCL3, CCL4, CCL5, CXCL10, CXCL11, CXCL12, CXCL16, CXCL9
Column: ADVS-13-e10816-s002.xlsx-Table_11-Unnamed_9

Genes (12): CCL22, CD274, CD80, CD86, HLA-E, HLA-G, IDO1, IL10, LGALS9, PDCD1LG2, TGFB1, TGFB2
Column: ADVS-13-e10816-s002.xlsx-Table_11-Unnamed_10

Genes (200): ACTN2, ADAM9, ADRA2B, AKAP10, ANG, ANXA5, APOA4, APOBEC3F, APOBEC3G, APOC1, ATOX1, BRPF3, C1QA, C1QC, C1R, C1S, C2, C3, C4BPB, C9, CA2, CALM1, CALM3, CASP1, CASP10, CASP3, CASP4, CASP5, CASP7, CASP9, CBLB, CCL5, CD36, CD40LG, CD46, CD55, CD59, CDA, CDH13, CDK5R1, CEBPB, CFB, CFH, CLU, COL4A2, CP, CPM, CPQ, CR1, CR2, CSRP1, CTSB, CTSC, CTSD, CTSH, CTSL, CTSO, CTSS, CTSV, CXCL1, DGKG, DGKH, DOCK10, DOCK4, DOCK9, DPP4, DUSP5, DUSP6, DYRK2, EHD1, ERAP2, F10, F2, F3, F5, F7, F8, FCER1G, FCN1, FDX1, FN1, FYN, GATA3, GCA, GMFB, GNAI2, GNAI3, GNB2, GNB4, GNG2, GNGT2, GP1BA, GP9, GPD2, GRB2, GZMA, GZMB, GZMK, HNF4A, HPCAL4, HSPA1A, HSPA5, IL6, IRF1, IRF2, IRF7, ITGAM, ITIH1, JAK2, KCNIP2, KCNIP3, KIF2A, KLK1, KLKB1, KYNU, L3MBTL4, LAMP2, LAP3, LCK, LCP2, LGALS3, LGMN, LIPA, LRP1, LTA4H, LTF, LYN, MAFF, ME1, MMP12, MMP13, MMP14, MMP15, MMP8, MSRB1, MT3, NOTCH4, OLR1, PCLO, PCSK9, PDGFB, PDP1, PFN1, PHEX, PIK3CA, PIK3CG, PIK3R5, PIM1, PLA2G4A, PLA2G7, PLAT, PLAUR, PLEK, PLG, PLSCR1, PPP2CB, PPP4C, PRCP, PRDM4, PREP, PRKCD, PRSS3, PRSS36, PSEN1, PSMB9, RABIF, RAF1, RASGRP1, RBSN, RCE1, RHOG, RNF4, S100A12, S100A13, S100A9, SCG3, SERPINA1, SERPINB2, SERPINC1, SERPINE1, SERPING1, SH2B3, SIRT6, SPOCK2, SRC, STX4, TFPI2, TIMP1, TIMP2, TMPRSS6, TNFAIP3, USP14, USP15, USP16, USP8, VCPIP1, WAS, XPNPEP1, ZEB1, ZFPM2
Column: ADVS-13-e10816-s002.xlsx-Table_11-Unnamed_11

Genes (37): ABCA1, ADGRB1, AIF1, ARHGAP12, ARHGAP25, BECN1, BIN2, CDC42, CLCN3, ELMO1, FCER1G, FCGR1A, GSN, GULP1, IGLL1, ITGAM, ITGB2, MARCO, MEGF10, MFGE8, MSR1, MYH9, RAC1, RAC3, RHOBTB1, RHOBTB2, SH3BP1, SIRPA, THBS1, TREM2, TREML4, VAMP7, XKR4, XKR6, XKR7, XKR8, XKR9
Column: ADVS-13-e10816-s002.xlsx-Table_11-Unnamed_12

Paper: PMC12904021 (part 2 of 2)
